Paper: PMC11192759
Source: Rummagene, which extracts columns of genes from supplementary tables. Genes are given as human symbols even where the study used another organism, and not in the table's order.

Column: 41540_2024_394_MOESM4_ESM.xlsx-mono_bm_ATMi_PARPi-Hypothesis_genename
Genes (71): ABRAXAS1, AKT1, ANAPC10, APAF1, ATM, ATMIN, ATR, ATRIP, BARD1, BAX, BCL2, BCL2L11, BIRC5, BRCA1, CASP6, CASP9, CCNB1, CCNB2, CCND2, CDC20, CDC25A, CDC25B, CDC25C, CDK1, CHEK1, CHEK2, CLSPN, CYCS, DFFB, ERCC2, ERCC3, GTF2H2, GTF2H4, GTF2H5, H2AX, HDAC2, HSPB1, HUWE1, KAT7, MDC1, MRE11, PARP1, PIAS1, PIAS4, PLK1, POLB, POLL, POLM, RAD50, RAD51, RAD51B, RAD51C, RAD51D, RAD54B, RAD54L, REV1, RNF8, RPA1, RPA2, RPA3, SHPRH, SP1, TIMELESS, TRIP12, UBR5, UIMC1, USP47, WEE1, XIAP, XRCC2, XRCC3

Column: 41540_2024_394_MOESM4_ESM.xlsx-mono_bm_NFKBi_PRKDCi-Hypothesis_genename
Genes (242): ABRAXAS1, ADRM1, AKT1, ANAPC10, APAF1, ATM, ATP6AP2, ATP6V1B1, ATP6V1B2, ATR, BAX, BCL2, BCL2A1, BCL2L10, BCL2L11, BCL2L12, BCL2L2, BCL9, BIRC5, BOC, BRD4, CAMKK2, CASP6, CASP9, CCNB1, CCNB2, CDC20, CDC25A, CDC25B, CDC25C, CDH1, CDK1, CDK9, CETN2, CHEK1, CHEK2, CHUK, CLSPN, CRBN, CREB1, CREBBP, CSNK1G1, CSNK2A1, CTNNB1, CYCS, CYP11A1, CYP17A1, DFFB, DUSP1, DUSP14, DYRK1B, DYRK2, EEF1A2, EEF2, EIF2AK2, EIF2B1, EIF2B2, EIF2B4, EIF2B5, EIF2S1, EIF2S2, EIF2S3, EIF4EBP2, EIF6, EP300, ERCC5, ETF1, FBXL3, FER, FOS, GLI2, GNAS, GRB2, GSK3B, HDAC1, HDAC11, HDAC2, HDAC3, HDAC4, HEXIM1, HINT1, IKBKB, IKZF3, INPP4B, INPP5E, JAK1, JUN, KAT7, KIF7, KLF4, KMT2A, KMT2D, KNL1, KRIT1, LAMTOR1, LAMTOR2, LAMTOR3, LAMTOR4, LAMTOR5, LEF1, LIG1, LIG3, LRP2, MAD1L1, MAP1B, MAP2K3, MAP2K4, MAP2K6, MAP3K1, MAP3K11, MAP3K3, MAP3K5, MAP3K7, MAPK1, MAPK14, MAPK3, MAPK7, MAPKAP1, MAPRE1, MCL1, MEF2A, MID1, MYC, NEDD4L, NLK, PARG, PARP1, PAX3, PDPK1, PGR, PIAS1, PIAS4, PLK1, POLE, POLE2, POLE3, POLE4, POMP, PPP2CA, PPP2R5A, PRKACA, PRKAR1A, PRKCA, PRKCB, PRKCD, PRKCG, PRKCH, PSMA1, PSMA2, PSMA3, PSMA4, PSMA5, PSMA6, PSMA7, PSMB1, PSMB2, PSMB3, PSMB4, PSMB5, PSMB6, PSMB7, PSMC1, PSMC2, PSMC3, PSMC4, PSMC5, PSMC6, PSMD1, PSMD10, PSMD11, PSMD12, PSMD13, PSMD14, PSMD2, PSMD3, PSMD4, PSMD5, PSMD6, PSMD7, PSMD8, PSMD9, PSME4, PSMG1, PSMG2, PTCH1, PTEN, PTPA, RAD23B, RALB, RALGAPA1, RALGAPA2, RALGAPB, RBPJ, RICTOR, RIF1, RIPK1, ROR2, RPA1, RPA2, RPA3, RPS6, RPS6KA5, RPS6KB1, RRAGA, RRAGB, RXRA, RXRB, SEM1, SGK1, SIAH2, SMARCA4, SMO, SP1, SRF, STAT1, STAT3, STK4, STMN1, STUB1, TAOK1, TAOK2, TAOK3, TBK1, TCF4, TCF7L2, TICAM1, TICAM2, TIMELESS, TLE4, TNFRSF1A, TNK2, TP53BP1, TRADD, TRAF2, TRAF3, TRAF6, VHL, WEE1, XIAP, XPA, XPC, XRCC1

Column: 41540_2024_394_MOESM5_ESM.xlsx-combination_bm_PARPi_ATMi-Hypothesis_geneonly
Genes (24): ABRAXAS1, ATM, ATR, ATRIP, CETN2, CSNK1G1, CUL4A, DDB1, ERCC5, FANCD2, HDAC1, KAT5, PARP1, PIAS1, PIAS4, RAD54B, RAD54L, RBBP8, RBX1, RHNO1, RIF1, RNF111, TIMELESS, TP53BP1

Column: 41540_2024_394_MOESM6_ESM.xlsx-Supplementary_data_5B1-Gene_symbol
Genes (8): CETN2, CUL4A, DDB1, ERCC5, HDAC1, RBX1, RHNO1, TP53BP1

Column: 41540_2024_394_MOESM6_ESM.xlsx-Supplementary_data_5B2-Gene_symbol
Genes (11): ABRAXAS1, ATM, ATRIP, KAT5, PIAS1, PIAS4, RAD54B, RAD54L, RBBP8, RHNO1, RNF111
